Gene lists read by software from the paper's tables and supplementary files (Rummagene). Names were converted to human gene symbols, whatever the organism studied; row order is not kept.

Genes (6): BAX, CYP11A1, CYP19A1, GAPDH, HSD3B1, STAR
Column: 13048_2024_Article_1511.nxml-Table_1-Gene

Paper: PMC11437624
